Paper: PMC13379248
Gene lists read by software from the paper's tables and supplementary files (Rummagene). Names were converted to human gene symbols, whatever the organism studied; row order is not kept.

Column: ADVS-9999-e76614-s001.xlsx-Table_S1-The_primers_used_in_the_paper; ADVS-13-e76614-s002.xlsx-Table_S1-The_primers_used_in_the_paper
Genes (31): CXCL3, IL18, TRPM8, TNF, SIGLEC15, CSF2, MCPH1, IL6, EGR1, CXCL2, CXCL10, GSDMD, CXCL8, MMP3, SHISA3, NOG, IL1B, E2F8, FOS, TPI1, CDKN2A, CCND1, NLRP1, FOSB, JUN, SLCO4A1, ACTB, CXCL1, IL1A, SERPINE1, HMGB1

Column: ADVS-9999-e76614-s001.xlsx-Table_S2-Up-regulated_genes_in_TPI1_knockdown; ADVS-13-e76614-s002.xlsx-Table_S2-Up-regulated_genes_in_TPI1_knockdown
Genes (461): CHST7, CCDC92B, THSD4, HES4, HSD3B7, NHS, KCNQ3, ASIC2, FOXL1, ZFYVE28, UNC13A, PLCH2, GALNT14, HCN4, C8G, WSCD1, TMEM255B, HBEGF, NKD2, CHAC1, LAT2, FAM131C, RRAS2, SFN, CSF2, AMIGO2, LAT, AFAP1L2, C1orf116, MAT1A, SLC27A3, EPHA2, HMGA2, DUSP2, DUSP1, CYSTM1, CYP2S1, ZBTB7C, SPINT2, KCNAB3, KCNK12, PRSS53, MYH16, PRICKLE4, MAPKAPK3, SPRY2, RGL3, CDH3, COL16A1, MB21D2, HIVEP3, TRPV2, KCNB1, CITED4, FLNB, CXCL3, EREG, MUC5B, VGF, CXCL2, ANKRD1, SLC16A12, TIAM1, ROBO4, LCP1, TMCC3, MAFF, VSIG1, ALOXE3, AMT, EGR2, MARCHF2, CCDC200, CAMTA2, SERPIND1, KANK3, IL21R, PLAT, CCN2, MARCO, TMC6, MYEOV, PRSS8, BEND7, ATP2C2, CYSRT1, ACVRL1, PBX4, ARHGAP22, CYP2D7, PTAFR, CADM4, NFAM1, LGI4, LPAR2, SLC23A3, LDLRAD2, F3, BEX4, PHLDB3, KLF2, CTXN1, CATSPERQ, HSPA6, ZMAT1, SIPA1L3, NRG2, C14orf132, EHD1, MT-ATP8, PTX3, ADAM8, KRT2, BEX2, PAQR6, TGM2, ETV4, CPNE7, SLC26A2, PDZD7, SYT17, BICDL1, CRYM, SPRED3, WNK4, CNTN4, G0S2, CCN1, PGGHG, PCDH1, SBK1, PPP1R15A, PPP2R5B, SPOCD1, COL17A1, NPHS1, GOLT1A, ATG16L2, BEST1, TSPAN1, SCHIP1, TRPT1, COL13A1, MCF2L, NCEH1, H2BC21, KCNN4, AMH, BMAL2, JUP, MST1R, MT-ND4L, BDKRB2, CBS, MFSD2A, SBK3, PCDHAC1, COXFA4L3, TGFA, C11orf68, SLC16A6, DCDC2C, PABPC1L, FERMT1, HAS3, SHISA3, LIF, DUSP6, HOXB4, XBP1, PGBD5, LIPH, SAPCD1, PAPPA2, TFPI2, PCDHB4, MUC6, LYPD3, ZC3H12A, HEY1, IER3, TNFSF15, RUNDC3A, DNER, HMGA1, NTF4, ARHGAP27, CYP2D6, HOXB2, ADAMTS13, KLF6, NEURL3, IGSF9, ADGRB1, TMEM158, SIK1, NFKBIE, CBARP, PLS1, SPNS2, LEMD1, DGKI, KIAA1755, TMEM74B, SLAMF7, TMEM156, TRPM8, ARFGEF3, CGB7, KIAA0408, SPON1, MXRA8, CASTOR1, CXCL8, MPP4, PHLDA1, GCNA, TRNP1, PDE4C, MT2A, MARCHF4, SACK1A, ACHE, STK40, SYTL1, PINLYP, EFEMP2, SLC16A11, RHPN1, ETV5, CAPN12, TNFRSF25, EME2, MROH6, N4BP3, SCNN1D, CACNG6, CASK, KIAA1217, IL18, ENO2, VEGFA, TINAGL1, BDKRB1, ARID3B, GPR3, ASB2, IZUMO4, TMEM132A, WDR97, MAFK, AMY2B, MT-ND1, H4C8, SLC16A13, SLC25A34, CFAP70, ANKFN1, MFNG, INSC, KRT75, LCN12, TPCN1, XDH, HAS1, OTUB2, SYNGR3, TRAF1, COBL, IL6, ATP6V0D2, TNF, SERPINE1, SHISA2, JUN, NPIPB6, NFKBIZ, ADM5, ASPG, CCDC88B, CXCL1, CLEC18A, CREB5, PADI1, MT1X, PLK3, LCAT, SMTN, IRAK2, ARPIN-AP3S2, GIPR, TMEM171, GPR78, SYT1, ZDHHC11B, CHRD, LAMA5, THBD, NT5E, STX1A, GOLGA7B, SHANK1, PHC2, SH2B3, CPT1B, ANXA3, CCL2, KCNC4, ENTREP1, PLLP, CFAP58, NLRP1, PHLDA2, LSR, RHOF, IL1A, TCN1, SLCO5A1, CACNG8, DNAH17, SNAI3, CACNA1A, PLXNB3, GLYATL1, MT-CYB, IL12A, MT-CO2, SLC26A9, RGS4, TUBE1, VNN1, LAMC2, EML2, FOSB, FCRLB, MELTF, STMN3, BLK, KRT7, SIRPB1, TBX15, TNFAIP3, UBASH3B, CLDN1, CD163L1, SRCIN1, FOSL1, BAIAP2L2, KCNIP3, ADM2, KCNK3, STRA6, HPCAL4, SIGLEC15, LCN2, HAPLN3, LTBP3, GCKR, WNT7B, PLAUR, CLDN4, PRDM8, NOXA1, CACNA1I, DGKA, SAP25, ALOX5, AOC1, GDF15, NOG, ST3GAL5, GADD45A, PDGFB, LTB, SLC9A2, ISM1, ACTBL2, PADI3, SPRY4, CORO2B, FJX1, ISLR, EGR1, RAB3D, RAC2, CALHM3, MAMDC4, NGEF, DRC10, SPRY1, PCDHGB7, DUSP8, HS3ST1, TMEM154, CEMIP, FXYD1, KIFC2, LDHD, KRT34, CCDC85B, RHBDL1, ATF3, HES7, PCSK4, DAW1, PLEKHB1, CLDN9, SMIM3, AREG, C19orf33, SLCO4A1, ZFHX2, FOS, SCX, EFR3B, FEZ1, NFKBID, TUFT1, PTK6, DVL1, DOCK3, FNDC11, HERPUD1, TEX9, VAV1, ABCA3, DSCAML1, ASGR1, RNF215, LIME1, SH2D3A, IL11, ODAD3, TC2N, FOXC2, PPP1R13L, LRRC63, WNT9A, IL1B, PTRH1, SEMA7A, ALOX5AP, MARCHF3, PAQR9, PROM2, KLF4, TNFRSF6B, ETHE1, MMP23B, MT-ND2, ANGPTL4, KLRC1, BLACAT1, KRT80, FGFBP1, ISYNA1, CCND1, TRIML2, IL13RA2, B4GALNT3, KRT16

Column: ADVS-9999-e76614-s001.xlsx-Table_S2-Down-regulated_genes_in_TPI1_knockdown; ADVS-13-e76614-s002.xlsx-Table_S2-Down-regulated_genes_in_TPI1_knockdown
Genes (252): IFIT2, DOCK11, IFI44L, RUNX3, ST6GALNAC2, PDZK1, IGFBP5, SPATA13, IFIT3, YPEL2, TPPP, AMOT, SESN3, DENND6A, TXNIP, AGT, HLA-DRA, C5orf46, MX1, AKR1C2, TCP11L2, PDE3A, C4A, FOXO3B, MX2, TET2, PDE1A, OLR1, RP1, KCNJ3, MRO, LGALS9, AKR1C1, N4BP2, ACKR3, HECTD1, GASK1B, TSHZ1, SNTB2, EPM2A, PIKFYVE, NEBL, FBXO39, SLC47A2, CCDC80, ZNF395, NLGN1, CHI3L2, TACR1, KLHL14, SEMA5A, DPYD, DACH1, TNS1, DIPK1A, FGA, CACNA1D, CIDEB, MAP2K6, HMCN1, PELI2, ALDH5A1, BCL2L11, ZCCHC2, KIR2DL4, BATF2, TSPAN7, TENT5C, CCDC85A, ARHGAP28, HDAC5, CP, COL9A2, ZSCAN31, KCNE4, SCN9A, NXPH3, SMAD9, BMF, PBX1, PDE5A, C4orf54, MYH14, MME, TP63, SHOC1, SLC15A3, GIMAP8, ARHGAP11A-SCG5, COL8A1, GAREM1, IFIT1, TMEM52B, SLC16A7, FAM13C, SELENOP, NUTM2E, PSD2, RNF150, PER3, CXXC4, UGT1A9, KLHL4, MAOA, GRM1, DCLK2, F5, UBXN10, PRKG1, DIRAS2, CXCL10, PDGFRB, CMPK2, RBM43, GRIN2B, IGSF10, C4B, PLEKHS1, ALDH3A1, PARD6B, CFAP90, LPAR1, FBN1, ESPN, HK2, SYT7, SDS, HERC5, MEF2C, GPRIN3, BLNK, HABP2, ZNF474, SLC35D1, IFITM2, ATOH8, SERTM2, NEFM, GFOD1, PLEKHA4, ZC3HAV1L, RORB, IFITM1, TENT5A, ADAM12, AQP9, SPON2, BBOX1, SMO, PTK7, CREB3L3, CTTNBP2, CRYBG1, CCDC102B, PPARGC1A, GAS7, MPP7, USP37, E2F8, TLDC2, ZNF148, RARB, ARL9, ACSM3, USP2, STAT1, TAF4B, UGT1A6, GUCY1A1, CLSTN2, TPI1, ADAMTS15, SLC2A12, TYRP1, PPM1L, COL12A1, ASAH2, VAV3, WNT5A, C4BPA, FYB1, SPATA31E1, SAMD11, F2RL2, SLC7A8, LHX8, HIPK3, SLC7A7, SLC29A3, COL28A1, TMEM130, GYG2, IL1R1, S1PR3, SH3GL3, GPR55, STAT4, ZNF704, NRG4, TENM1, MTUS1, HLF, DDR2, TRIM31, DDC, CYP26B1, RASL11A, GBP6, SLC4A4, EVC, DNAJC22, STON2, GUCY1B1, HNF4A, POSTN, EPHA3, TMT1A, CYP1B1, HMGB4, NKAIN4, RHOBTB1, FNIP2, AKR1C3, PANK1, PLA1A, SOX5, CPVL, SVEP1, ANGPT1, MAP1LC3C, LBP, GBP4, CD37, THRSP, CDH6, FHL1, FGFR2, FRAT1, C1QL4, CRYAB, SUSD2, PCBP3, EPSTI1, MCAM, RUNX1T1, FAT4, TMEM86A, NPR3, LRP1B, ABCA4, WWC2, ID3
